Gene lists read by software from the paper's tables and supplementary files (Rummagene). Names were converted to human gene symbols, whatever the organism studied; row order is not kept.

Genes (289): SLC44A2, PLA2G4A, PCDHGC4, RDH16, SLC44A4, SLC25A21, GBF1, LRP11, ERBB3, DGKZ, MAPK6, ILF3, LIN28B, LRP1, TAT, CCDC33, MST1R, CRHR1, FAM120A, CAMK1D, ZKSCAN8, ZSCAN31, DNM2, STK32B, SLC24A3, FAM167A, MVK, NOL4L, HHIPL1, MLLT10, MSH5, ASXL3, GALNT4, NT5DC2, CDKAL1, TRPM8, ZNF462, CDKN2B, DENND1A, ATF6B, MEF2D, AGO2, BTBD16, DR1, KATNAL1, STAT6, PCDH9, PACSIN1, DNMT3B, F2, KLF7, LSAMP, CPSF6, ZSCAN12, TRIM38, MRPS21, RABGAP1L, DLST, KATNA1, IRAG1, PHLPP2, C2, PCDHGC3, CFB, PLEKHA1, ASCC2, RBM6, MYO1H, TCF4, XKR6, KLHDC8B, ZBTB20, SDCCAG8, UQCC5, COMMD7, SUGP1, PTPN11, RPRD2, AMBRA1, EFHB, TRPM7, NCOA6, SCAI, MARVELD3, DGCR8, NCAM1, FOXP2, BTN2A1, HVCN1, NME7, MSRA, MRPS14, MIPOL1, STAB1, CADM1, SDR9C7, ERGIC3, SH2B3, GRK4, POM121L2, PCMT1, MICB, DCAF5, CBFA2T3, EXD2, NFKBIL1, HLA-F, AFF3, IPO9, SLC17A3, CCDC18, RHOA, MACF1, PCDH17, TSPAN12, RNF123, RERG, CIMIP7, POC1B-GALNT4, TRAF3, EHMT2, NSF, PGBD1, HLA-DQB1, ABT1, HORMAD2, BACE2, TMED5, ACTN2, DAG1, INTS3, UFL1, BSN, PPP1R3B, GDF5, TCTA, MMAB, CDHR4, CEP128, SPIRE2, FAF1, CHST3, ILRUN, DENND5A, UBE2D3, INKA2, FHL5, USP4, PRPF3, PCCB, MFHAS1, HSPA1L, ROBO2, IP6K1, PRDM16, EDEM2, TENM2, PURG, SBNO1, STAG1, FOXP1, GPM6A, ALDH2, LANCL1, ZCCHC2, YLPM1, MSL2, RBM5, CEP170, H3C12, CAMKV, NRXN1, TMEM170A, LRFN5, RBBP8NL, CPS1, KCTD10, CALB2, GNL3, IST1, ZNF165, TNKS, MAD1L1, PBRM1, TRAIP, JAKMIP3, TMOD2, RBFOX1, ONECUT2, KCNC2, SGIP1, VPS33B, CFDP1, SDK1, LATS1, AP1G1, ITIH4, NOP14, ZNF322, SPDEF, CELF4, PHACTR1, DCC, BTN3A2, RNF213, MPHOSPH9, NSD1, OASL, GALNT16, WNT3, HNF1A, APEH, DPEP1, TARS2, ASTN2, IQSEC3, CLEC16A, POC1B, PSORS1C1, HIVEP1, SP4, SORCS3, NMT1, ZKSCAN3, LTA, GGT7, TNXB, UBE3B, IFT81, RAB5B, CELSR2, SNX10, DPF3, RAD9B, RANBP1, ZSCAN23, TEAD1, SLC17A4, MAML3, FAM120AOS, H2BC15, IHO1, FOXA3, PDE4B, ABHD17C, SPOCK2, PLCE1, DCAKD, KMT5A, ANAPC7, MAN1A2, GATA4, FHIP2B, PCDHGA12, BLTP3A, ZNF821, QTRT1, ATG13, ZSCAN16, SNRPC, NUDT18, TRPC4AP, UQCC1, NTM, GLIS3, SLC44A5, OAZ3, PITPNM2, ECM1, FNIP2, ATXN1L, PHB1, ATP2A2, CEP250, TSKU, NUP43, SEMA3F, FXN, KIF6, ZKSCAN4, ZSCAN9, LRCH1, ZBTB46, HJURP, ZFP57, DPYD, TCTN1, NKAPL, MON1A
Column: pgen.1010977.s002.xlsx-O-Unnamed_9
Caption: A, and B in **S1 Data**  Index of Supplementary Tables by order of appearance.(XLSX)  Click here for additional data file

Genes (46): SLC24A3, ONECUT2, MEF2D, IQSEC3, NCAM1, FAF1, DPEP1, FXN, FHL5, BLTP3A, SGIP1, CEP170, POM121L2, LATS1, ASTN2, PHACTR1, HORMAD2, FHIP2B, INTS3, ROBO2, ABHD17C, CPS1, MAD1L1, CPSF6, TRPM8, MIPOL1, DCC, CRHR1, LRCH1, NRXN1, FOXP2, CFDP1, IFT81, SP4, PLEKHA1, SORCS3, TSPAN12, LRP1, NSD1, VPS33B, GDF5, PCDH9, RABGAP1L, RAB5B, AFF3, CELF4
Column: pgen.1010977.s002.xlsx-P-Unnamed_2; pgen.1010977.s002.xlsx-P-Unnamed_3
Caption: A, and B in **S1 Data**  Index of Supplementary Tables by order of appearance.(XLSX)  Click here for additional data file

Genes (93): H3C13, LMNA, CDHR4, PHB1, CRACDL, CHST6, NPR1, H1-3, H2AC6, ADAR, BAZ2A, USP4, PABPC4, DBN1, TSPAN2, MBD6, CDC25A, KIAA0319, H4C4, H3C10, H4C2, HTRA1, LAMB2, MAP1LC3A, TAC3, GPX1, AGO2, PRDX6, FOXP2, FAM120A, H2AC8, RERE, MYL6B, BTN1A1, PCDH9, C3orf62, RNF141, H1-6, MTMR3, HORMAD1, LRRC37A, PHF2, H1-4, H2AC11, IMPDH2, B4GALNT3, PAN2, MCL1, OXCT2, PFKFB4, H4C12, ABI3, H3C4, SLC22A3, MTMR11, H4C8, PPP1R3B, IRAG1, OAS1, MST1, ERGIC3, RPL6, MXD3, MAD1L1, RUMY3, CDKN2C, REEP4, AP1B1, H2BC18, SLC26A6, SERPINC1, UQCRC1, IP6K1, FKBP1B, HR, ASCC2, DYNLT5, ATP5F1B, KLHDC8B, BANK1, OR2B6, ANKRD13A, RPL10A, HJURP, HP, FCGR1A, TTC24, COMMD7, NRXN1, PHETA1, SCUBE3, KLF7, ALDH2
Column: pgen.1010977.s002.xlsx-Q-Differentially_expressed_genes_DEGs_in_pain_cases_vs_controls
Caption: A, and B in **S1 Data**  Index of Supplementary Tables by order of appearance.(XLSX)  Click here for additional data file

Genes (94): CDKN2C, HTRA1, BTN1A1, H1-6, ALDH2, SCUBE3, MAD1L1, LRRC37A, MTMR11, C3orf62, AGO2, AP1B1, USP4, IRAG1, NPR1, GPX1, IP6K1, H2BC6, H2AC6, MTMR3, DBN1, BANK1, H2AC8, H1-3, PHF2, REEP4, FCGR1A, HORMAD1, SLC26A6, MAP1LC3A, UQCRC1, MCL1, SERPINC1, HR, COMMD7, H4C12, H2BC18, H1-4, ABI3, PAN2, DYNLT5, ERGIC3, H2AC11, ATP5F1B, CDHR4, BAZ2A, HP, CDC25A, OAS1, OR2B6, H4C4, RPL6, PHB1, KLF7, H3C10, ADAR, PHETA1, H4C8, TTC24, H2BC7, PPP1R3B, LAMB2, RPL10A, RNF141, FKBP1B, NRXN1, MYL6B, PFKFB4, MXD3, FOXP2, PCDH9, KIAA0319, RUMY3, SLC22A3, MST1, PRDX6, RERE, CHST6, CRACDL, TSPAN2, IMPDH2, FAM120A, MBD6, OXCT2, ANKRD13A, KLHDC8B, TAC3, PABPC4, H4C2, B4GALNT3, H3C13, LMNA, HJURP, ASCC2
Column: pgen.1010977.s002.xlsx-Q-Unnamed_1
Caption: A, and B in **S1 Data**  Index of Supplementary Tables by order of appearance.(XLSX)  Click here for additional data file

Genes (233): TAAR2, TG, SCN10A, ACAN, NFKBIA, DBH, SLC11A2, TAOK3, KCNN3, PTGS2, SCNN1A, NTRK1, TRPV1, GRM7, HPSE2, IL13, ZSCAN20, CCR2, ENPP1, IL1RN, ASTN1, TAC1, IL1A, MTDH, ATP2C2, DRD3, MTRR, CALCRL, ADARB2, PRKN, ADRB1, ICAM1, GRIA1, ELAC2, TRPA1, TLR2, PGR, TRA, TRMT9B, MAPK1, SOD2, MEF2D, SCN9A, KCNK2, NGFR, SVEP1, NRIP1, TGFB1, GRIN2A, TPH2, KCND2, KCNK9, F2, SCN11A, GPD2, ADRA1D, ADH1B, NOS2, STAT6, PON1, B2M, IL6, POMC, KCNA1, CYP3A4, KCNQ3, CLIC5, MPDZ, IL1B, FKBP5, DRD2, MEFV, ABCB1, BAHCC1, CACNA2D2, EDN1, GDF5, TRPV4, BMP6, PATL2, CTSG, TRPV3, HTR2A, TAAR1, SHMT1, TPH1, RGS12, IL1R1, OPRD1, KCNS1, CALCA, KCNJ3, ABCC2, OPRM1, SLC6A4, CP, FAAH, CASP9, EDNRA, ADRA2A, LTA, IL10RB, SPON1, BDNF, ASTN2, CAMK4, TRPC4, PATJ, HCRTR2, NTSR1, OPRK1, RUNX2, DMD, AVPR1A, SLC24A3, PTGS1, KCNB2, IFNG, TF, MPPED2, MYD88, ADAMTSL1, KCNJ6, HTR3B, IL9, NOS1, STX1A, SUGCT, MMP9, LAMB3, TIPIN, ATXN1, ZNF429, ADRA1A, TNF, MMP17, PIK3C2G, CD247, GABRR1, TNFRSF1B, ACE2, GNAS, CDH12, CACNA1E, CACNB2, KCNK5, PRDM16, F5, CACNA2D1, GRK5, CDH18, TRPC7, ARRB2, MAPK14, MAOB, SLC6A3, TXNRD2, NRP1, INSR, RNF213, SYNE1, VEGFA, TNFRSF11B, ADRB2, ARMC12, NOS3, ACO1, CACNA2D3, SCN5A, COMT, TLR4, PDGFC, VDR, IL1R2, PLCE1, PCSK6, CHRNA1, NR3C1, SYT16, YAP1, ANKK1, NOTCH3, RAMP1, GCH1, ESR1, IL16, LRP1, CBS, ZNF555, ADCYAP1R1, MAP2K1, SLC17A8, MTHFR, HCRTR1, CRHBP, SCN1A, SERPINA6, NF1, NSRP1, TRPM8, ABCC4, ADAMTS4, MTHFD1, CYP1A2, POLE, GRIA3, CHRM3, TFRC, ADAMTS5, SNAP25, PRKCA, EDNRB, MYT1L, GABRA3, CRHR2, EREG, ESR2, CARF, FHL5, UGT2B7, ARVCF, UTS2, IL37, TACR1, IRAG1, FSHR, PHACTR1, IL10, TSPO, SMAD3, ACE, CAT, CCDC190
Column: pgen.1010977.s002.xlsx-R1-Unnamed_8
Caption: A, and B in **S1 Data**  Index of Supplementary Tables by order of appearance.(XLSX)  Click here for additional data file

Genes (90): FKBP5, MMP17, MAP2K1, IL18RAP, MAPK1, CACNA2D2, MYD88, SNAP25, NF1, PHACTR1, CCR2, KCNK5, NOS3, ACE, TRPV1, KCNN3, ENPP1, GABRB1, VEGFA, F2, IRAG1, RAMP1, ANKK1, TRPC7, ASTN2, CDH18, AOC1, IL13, GDF5, COMT, GPD2, SUGCT, NRIP1, PRKN, CARF, GRM7, VDR, TIPIN, IL10, PGR, TNF, GRIA1, PRDM16, STAT6, LRP1, TAC1, BDNF, PCSK6, CLOCK, SLC6A4, PTGS1, CALCA, LTA, BMP6, CBS, YAP1, PTPRD, TRPM8, MEF2D, NSRP1, RUNX2, SCN9A, TAOK3, CACNA1E, SLC24A3, SCN1A, CDH12, TRPV4, CYP1A2, GCH1, TAAR1, PLCE1, TPH1, MPPED2, SMAD3, DRD2, RNF213, CHLSN, RGS12, POLE, CACNB2, APOE, ARVCF, CACNA2D1, HPSE2, FHL5, EDNRA, NTRK1, SCN11A, OPRM1
Column: pgen.1010977.s002.xlsx-R4-Unnamed_1; pgen.1010977.s002.xlsx-R4-Unnamed_2
Caption: A, and B in **S1 Data**  Index of Supplementary Tables by order of appearance.(XLSX)  Click here for additional data file

Genes (118): APOE, LPAR1, NPEPPS, NGF, LRP1, EPHX2, CHRNA4, PLCB3, NMUR2, SLC12A5, KCNJ5, GFRA2, AQP4, LEPR, SLC6A4, RUNX1, CSK, EDNRA, ST8SIA1, PRLR, MC1R, YY1, NF1, GABBR2, NFKB1, TNF, KCNK3, DLG2, CACNA1H, CCR5, CALCA, OPRM1, PENK, NTRK1, GRM4, MMP24, PLCL1, CLOCK, PCSK2, KCNQ2, MAPK9, MGLL, TRPV1, SRD5A1, PTGS1, TAC1, CD4, CACNA1G, MAP2K3, THBS4, ECE2, TRPV4, PCSK6, FYN, GRIA1, EFNB2, POR, SLC17A7, CD40, GFAP, OPRL1, SSTR4, DRD2, TLR9, SPARC, CACNA2D1, P2RX3, OSM, CHRNA5, ALOX5, ANXA1, BBS4, IL33R, NOS3, LXN, PTGER1, SRR, PTN, NEDD4L, DPP4, DUSP6, TRPM8, KIT, LPAR5, SLC12A6, DAB1, CCR2, CACNA1E, PIP5K1A, IL10, KLF7, GRIN2B, MYD88, PTGIR, BDNF, IFNGR1, SLC17A6, LMX1B, SCN11A, CALB1, HOXB8, DLG4, NCAM1, PTGER4, RAMP1, MAP2K1, HRH1, CTSB, BHLHE22, GAD2, HLA-DQB1, P2RY12, CHRNB4, LAMA4, MAPK1, SCN9A, NLGN2, HRH3
Column: pgen.1010977.s002.xlsx-R5-Unnamed_2; pgen.1010977.s002.xlsx-R5-Unnamed_3
Caption: A, and B in **S1 Data**  Index of Supplementary Tables by order of appearance.(XLSX)  Click here for additional data file

Genes (1440): SERPINE2, PALS1, MCOLN3, MAPK9, FEZ2, TSC1, DTX1, AHI1, BARHL1, LIF, STK25, LTA, UST, GRIN3A, UBE4B, SEMA4A, IL6, TRPV4, EIF4ENIF1, EFNA3, MXRA8, WNT9B, OTP, SEMA4G, CERS2, RHEB, WNT5A, TMEM108, PPP2R5B, LGALS1, MESP1, PRMT1, DLG4, SNPH, NCAM2, DLX5, PEX7, ASPM, ARTN, ETV1, TOPORS, SOX9, HOXA2, SLC1A3, ZMYND8, PPARG, PRDM12, EFNA4, RNF112, SIAH1, ADCY1, FZD8, SYT17, GATA2, CXCL12, PTK6, ID1, ALS2, HES3, SEMA7A, MYLIP, JUN, FRY, BTBD3, KIRREL3, PARP6, CNTN1, WASL, ASAP1, CRKL, WNT4, PDLIM7, GDF7, CRX, NDE1, SMO, DAGLB, BOK, TTL, PLK5, MMP14, RAB13, POMGNT2, ASCL2, SPAG9, DCC, ULK1, CPNE9, SHOX2, TOP2B, CCDC66, SUN2, HMG20B, WNT7A, PTPN9, EIF2B2, MAP2, S1PR5, YAP1, VSTM2L, EFNB3, SPTB, ARFGEF1, NPTX2, NTRK3, FRS2, C3, GAB2, IFT88, TNFRSF21, SCLT1, IL1B, SEMA6C, NHERF1, GABRB2, CDNF, NPY, MAP1A, ZNF365, CAMK1, SDC4, MAPK7, CTSZ, ADGRG6, UCHL1, DNM3, SIX4, FSTL4, KLF15, SEMA6A, WDR5, RPL24, AMIGO1, GDF11, IQGAP1, LRIG2, WNT6, KIDINS220, PDLIM5, BLOC1S5, ECT2, DOCK7, DENND5A, CIT, EPHA1, HEY2, MAP1B, PTPRS, NDNF, STAP1, SYNE2, NAB1, SMARCE1, ADAM22, TCTN1, ITGA4, TRPV2, PAX2, SNW1, RAC1, B2M, PLXND1, CRK, RANBP9, GNAT1, LRP6, GRID2, EFNA4-EFNA3, ELL3, PRUNE1, EMX2, MME, CDK5, COPS2, CCR2, SALL3, CELSR1, FSCN2, LAMA2, PLXNA4, PEX13, HDAC5, FKBP1B, UBE2V2, NPTXR, ATCAY, REST, PRKG1, WASF1, FZD3, LAMC3, DVL2, SKOR2, DHFR, LAMB1, CTDSP1, ADGRL3, SRRT, SPEN, DNM1L, MINK1, DOK4, SLC6A4, FOXA1, RUNX1, EXT1, UNCX, TRPC4, LRP12, NDRG1, DIO3, CDH1, WNT11, CSMD3, MYCL, NEFM, ZFHX3, BMP4, LHX6, SEMA5B, MAN2A1, PLAA, ALKAL1, ITPKA, ABCC8, EDNRB, SZT2, NKX2-1, SEMA3E, CAMK2B, EPHA8, SHANK3, DNMT3B, CSF1R, REG1A, SEZ6, ARSB, RTN4RL1, DRD3, TUBB3, PLXNB1, GBX1, AP2A1, AUTS2, DMRT3, PTK2B, FN1, SPTA1, SPTBN4, RP1, PCP4, PRDM16, WNT10B, PHGDH, UNC5A, CRTAC1, BNIP3, GIGYF2, RUNX2, BLOC1S3, PRTG, TCF12, SSH1, SLIT1, PSEN1, CNTNAP2, BLOC1S4, CPNE5, IER2, BHLHE40, LRRC51, FAT4, TBC1D23, SDCCAG8, EIF4G1, ATL1, CDC20, PREX1, LDB1, SKIL, ALKBH1, VEGFA, ROBO4, FBXO7, S100A9, ATXN10, BRINP3, STRADA, NIBAN2, POSTN, OLFM3, AGTPBP1, IFT172, AGT, UHMK1, DIXDC1, OLIG1, CBLN1, RAB11A, VASP, SNAPIN, MICALL2, HOXD9, DCHS1, NME2, YWHAH, GDF5, CEND1, ARL3, BTG2, RAB3A, TGIF2, LRP1, NCKAP1, SLITRK5, CX3CL1, SNX3, APOE, RELA, YWHAE, HTRA2, NRTN, NCDN, CHD7, SPTBN5, CHN1, TOR1A, CHRNB2, SIX1, CNTNAP1, LZTS3, STX1B, TSPAN2, THRB, MNX1, ERCC2, SLC4A10, CSNK1D, RAPH1, WNT2, RAC3, RIT2, USP33, WDPCP, IFT27, SHTN1, VWC2L, DRAXIN, TLR2, ARHGAP33, EMX1, PTPRO, TGFB2, STMN3, SCARF1, LINGO1, ELP3, SHH, PITPNA, DCDC2, UNC5D, FABP7, NUMBL, RASGRF1, JAG2, WASHC5, EFNA2, MICALL1, NOTCH3, DDX6, BRAF, TBCD, NFIB, GPR17, MAG, TAL1, VXN, S100A8, UNC5C, EVX1, WHRN, PIN1, EFNA5, RAB21, MIB1, KLK8, LHX4, PTEN, NTN4, CDH4, DGKG, ITGA3, B4GALT5, NAGLU, SH3RF1, NR4A2, FBXO38, ASTN1, CTNND2, ARK2C, BSG, FOXN4, CDON, TEAD3, EML1, CNR1, ARHGAP44, POU4F1, DNAAF4, HHIP, EPO, PPP1R9B, NR2F6, FARP1, ERCC3, BTBD6, HS6ST1, INHBA, GPR37L1, SYT3, ZEB1, UQCRQ, LGI4, EIF4E, LTK, MARK2, LAMA1, BRSK1, NPTX1, SEC24B, PCDH12, RAP2A, KCNA1, SUFU, RUNX3, FLRT1, NCK2, GRB7, COL3A1, MYOT, VWC2, LDLR, EPB41L3, FIG4, DAAM2, SHC1, SPOCK1, ULK2, PTCH1, FZD4, TRPM1, CLN5, GFRA1, NUP133, PTN, MEF2C, BHLHE22, KIF20B, SOX11, RNF6, AXL, ENC1, PICK1, DBN1, SLC4A7, CTNNB1, ABITRAM, ETV5, TENM4, CBX6, CRB1, DCLK2, C1QA, ISL2, E2F1, OTX2, KNDC1, HSP90AB1, MDGA2, STMN2, PER2, DNM2, ID4, PALLD, HOXB3, CD3E, SLC12A5, FEZF1, IFT20, LRRK2, THY1, SS18L1, ZSWIM6, ONECUT2, LPAR1, CAPRIN2, HIPK2, SOX15, SPTBN2, GDNF, TGFBR1, PRKCQ, EGR2, LMO4, KLF4, NRROS, DLL1, CDK5R1, HDAC1, FBXO31, GORASP1, NTNG1, EFNA1, RAPGEF2, HOXC8, GPER1, RAB17, NEDD4L, NDN, BICDL1, TBR1, TLR4, ASCL1, GRB10, OMG, ASPA, ALK, HDGFL3, CACNG7, MAP6, RGMA, GNRH1, NFASC, ZHX2, SOCS2, CSPG4, STMND1, AURKA, LGI1, HEXB, NLGN1, NUMB, PTPRD, HDAC11, OLFM1, FLRT2, PRMT5, CDH2, IL6ST, CNTF, SYT1, PIK3R1, CAMSAP1, NPTN, SLIT3, APBB2, FRYL, STK11, OGDH, UFL1, CAMK1D, TTBK1, SYNGAP1, PPP1CC, SDK2, SKI, PCM1, SOS1, SS18L2, MTPN, FOXB1, SPON2, FKBP4, ADGRB3, NEUROG2, SRSF1, S1PR1, DCLK1, MAGI2, NDEL1, EVL, EPHB2, LEMD2, KCTD11, STRADB, SEMA4D, XRN2, TSPO, LHX8, BLOC1S1, PROX1, CDK6, TNIK, LMX1A, UNC13A, BBS4, CNGB1, HMGB1, SLC39A12, DTNBP1, RND1, FAIM2, NPHP4, SCRIB, EIF2B5, CDK5RAP1, EGFR, ROBO1, NRN1L, TRIM32, DSCAML1, NFATC4, SPTBN1, PTF1A, VCL, MAPK8IP3, POU3F2, MAP4, ANXA1, HOXC10, TENM2, JAG1, GFRA3, SFRP1, B3GNT2, PLK2, SPTAN1, MINAR1, RPS6KA5, DRD1, LYN, PARD6B, NEK3, ULK4, NRP2, CRMP1, GRIP1, MYRF, NEUROD1, EP300, CSK, NR2F1, OBSL1, EPHB4, NKX6-1, PTK7, USH1G, LLPH, PLXNC1, BLOC1S2, EPHA6, RRN3, ERBB2, PLPPR5, RMP64, ZSWIM4, NEDD4, EYA1, SERPINF1, PRKCH, TMEM106B, USP21, CDHR1, CEP120, STAR, RARB, ALKAL2, EEF2, GPM6A, CYB5D2, UNC5B, FBXO45, NEUROG1, HECW1, MYCBP2, SPG11, INPP5F, NAB2, SDK1, GPRC5B, CLRN1, CRPPA, DPYSL5, RIMS2, APOD, MKS1, SALL1, MMP24, ADNP, RBPJ, FZD7, TWIST1, PRKD1, HES1, ARHGEF2, HECW2, FZD5, PSPN, PTPRZ1, OMP, WNT8B, HSPA5, TREM2, WNT3, TIAM1, VAX2, RACGAP1, SIX3, RAP1GAP2, PBX1, NRG1, RGS14, EHD1, CHODL, VAX1, RP1L1, LZTS1, PIGT, CAPRIN1, OPRM1, AKT1, HCN1, ZNF521, BTBD1, DRD2, TSKU, FOXO6, RAC2, MOV10, SCRT2, IMPACT, RYK, ADARB1, HOOK3, SECISBP2, POU4F2, FYN, EIF2B1, CELSR3, ADGRF1, NAV2, GPC2, POMK, NAV3, SOX5, NAP1L1, SEMA4F, DAB2IP, SPAST, CFAP418, MAP4K4, RETREG3, CAMSAP3, MAPK6, KDM1A, PSD, SRC, OPA1, TDP2, NKD1, GRIN2A, GAK, RBFOX2, PPP1R9A, RNF10, FZD1, EIF2AK4, NIPBL, TRAK2, LRP2, WNT3A, SAMD14, USH2A, NTM, CUX2, SHC3, GNAT2, WNT16, KLK6, TRIM67, CNTN6, STRN, ADGRV1, SHANK2, MYOC, TMC1, CDK5R2, ZEB2, CNTN4, TLX2, MAP2K1, CBFA2T2, PRDM6, PAFAH1B1, NIF3L1, RTN4IP1, SGK1, GSTP1, WNT9A, SORL1, ROR2, NTF4, TRPC6, BMP2, KATNB1, NRXN1, BECN1, CDK5RAP3, ESRP1, CCK, NRG3, ALDH1A2, BIN1, ITM2C, GAS7, SOD1, P2RY1, GDPD5, ROBO3, PAX6, NCS1, ZNF804A, NEO1, LSM1, SPINK5, EPHB6, GAB1, WNT5B, AZU1, KIF3A, ISL1, SCN1B, BLOC1S6, DAGLA, ANKRD1, STYXL1, DBNL, MDGA1, FGFR2, KDM4A, NRP1, GSX2, ETV6, ATF5, PACSIN1, BTG4, NEURL1, MAPK8IP2, STAT3, NOTCH1, CAMSAP2, RTN4RL2, TRAPPC4, NCMAP, BMPR1B, NEUROG3, HIF1A, FOXO3, FZD10, RPE65, GPC1, PIK3CB, RHOA, KLHL1, S100B, EDN3, NCOA1, ZPR1, EPHB1, FOLR1, NYAP2, PLXNA2, HGF, GFRA2, EZH2, CLCF1, PAK2, HDAC9, TCF4, OR10A4, CTHRC1, TH, DGUOK, PITX2, ROCK1, ILK, PTPRF, PPP3CB, MEIS1, KREMEN1, RARA, SEMA6B, SEPTIN2, NFE2L2, ARF4, CTTN, CDC42, BHLHE41, CHRNA3, SPP1, WASF3, ACSL6, PMP22, MTMR2, MDM2, HOXD3, NGF, MED1, MAP3K13, FBXW8, PAK1, ABL1, SUN1, BCL11B, CASP3, PAQR3, SPINT1, LHX2, OLIG2, SERPINI1, GPRIN1, UBA6, TNF, KRAS, LRRC4C, IFT140, KCNIP2, NANOS1, FPR2, APBB1, KCNJ10, OPCML, SFRP2, GAP43, LIG4, CREB3L2, STX3, GRN, SETX, TULP3, MYO7A, LRP4, ATP2B2, DAPK3, C12orf57, SLITRK3, KLF7, MEF2A, ITSN2, MUL1, CAMK2A, TRIP11, HES7, NGRN, USH1C, BACE2, BCL2, POU4F3, CELSR2, ERBB3, SMAD4, DYNLT1, ARHGAP35, METTL14, CLU, IST1, FGFR1, MAP1S, SLC44A4, CABP4, ITGB1, PLCG1, HEYL, TNR, ARHGDIA, ZNF335, KIF5C, SCARB2, RSPO2, LST1, PHOX2A, XRCC2, CCR4, CCKAR, BRSK2, NCSTN, EPHA2, CHRNA7, CRTC1, RAB8A, DRGX, CFLAR, SOX1, MFSD8, DOK2, PPP3CA, SLITRK1, CDH23, KANK1, SF3A2, CDKN2C, VANGL2, MOSMO, ADAM10, HERC1, EFNB2, NR2F2, DDIT4, MYB, EPHA4, DDX56, ADCYAP1, WDR62, DPYSL2, MTCH1, SEMA3C, GAS6, PLAG1, ANKRD27, LEP, RND2, NECTIN1, TUBB2B, RTN4R, TRAK1, SIPA1L1, CDK5RAP2, TULP1, CPNE1, EFHD1, MYEF2, APCDD1, ADCY6, LHX3, CHL1, CDK1, PRRX1, PENK, GLDN, AVIL, MT3, NF1, RORA, APOA1, PRDM13, YWHAG, PTPN11, F2, INPP5J, LIMK1, DNMT3A, CNTN2, TRAPPC9, HDAC10, NCAM1, WEE1, CPEB3, TWF1, SSH3, BMPR2, STRC, ATF1, NRXN3, ZFYVE27, ZNF609, ID2, PLPPR4, CFL1, PAK4, CUX1, PIK3CD, APP, VEGFC, MANF, B4GALT6, GRB2, JAK2, IGSF10, NTRK2, SEMA5A, DPYSL4, GRXCR1, SYT4, EPHA7, ABI1, RUFY3, NYAP1, FLRT3, ROBO2, HOXD1, IL33, RIMS1, XRCC5, PITX3, RDH13, GFRA4, DLL3, CREB1, RERE, DSCAM, NIN, SMURF1, TBX20, PAX7, SDC2, SYT2, DHX36, FGF5, CPNE6, LIN28A, NCK1, LYPLA2, SMARCD3, METTL3, CLMN, C9orf72, BRINP1, BMPR1A, MFRP, BDNF, NFE2L1, ARHGEF10, METRN, SIRT2, DOK6, CTNNA1, SARM1, WNT10A, FES, PTPRK, HMG20A, DBX1, RAB10, GCM1, STK24, PRKCZ, HAND2, TAOK2, JAM3, DOK1, WNT7B, GOLGA4, UGT8, VSX1, SLIT2, DVL3, SEMA3F, BMP6, NEGR1, CHAC1, XBP1, PCARE, ABI2, KEL, NREP, IGSF9, CALR, TIMP2, ANK3, ITGA1, PRKN, BMERB1, WDR1, NRCAM, VIM, ZNF536, MYPN, ARC, GNGT1, GSN, CNP, CSNK1E, SEMA3D, RITA1, BMP5, BARHL2, PRKCA, GABRA5, MYT1L, HIPK1, DPYSL3, VLDLR, NTRK1, GATA3, SLC8A3, RPGRIP1, RAPGEF1, DICER1, WDR36, SSH2, SATB2, DISP3, BMP7, HEY1, STXBP1, VTN, PCSK9, SEMA6D, NCKIPSD, WNT2B, SOX6, PLXNB2, MAPK1, BAG5, CCDC88A, IHH, IRX3, NME1, B4GAT1, CCL2, PRKCI, BCL11A, KIF13B, DLL4, SH3GL3, NTNG2, IDH2, MARK1, C21orf91, NDRG4, LRRC7, GABRB3, ZSWIM8, ARF1, EN2, RAP1GAP, GPR183, CD9, C5AR1, TGFB1, MOB2, DNER, AFG3L2, RAB35, SLITRK6, EMB, IL2, LAMB2, RTN4, PDE6C, KDM4C, KALRN, SNAP25, SHANK1, NAV1, ADGRG1, KIT, NTN5, ID3, PDZD7, ADGRB1, ZSWIM5, TWF2, RET, PROM1, DUSP10, MBOAT7, LHX5, IRS2, BEND6, PTK2, PARD3, DLG5, LLGL1, IL34, UNK, HELT, ERBB4, GSDME, CUL7, STMN4, SRRM4, NTF3, GJC2, DOCK10, ACP4, HSP90AA1, AKT2, NOS1, PPT1, GLI3, WNK1, CEP290, SH3TC2, DCT, NEXN, C1QL1, NGEF, ADNP2, BMAL1, CTF1, MTR, PTPRA, MACF1, DISC1, MATN2, EIF2B3, GBA2, EPHA5, GLI2, FEV, NR4A3, BTBD2, TENM3, ACAP3, NRL, PHOX2B, SEMA3G, CRABP2, TNN, IFRD1, GSX1, NTN1, MYH10, COL25A1, GPR157, BOC, TCF3, FGF20, BAX, PIK3CA, CHD5, APPL2, LEF1, DAB1, KIF5A, TERT, EEF2K, KIAA0319, PLXNA1, CIB1, LPAR3, GSK3B, DKK1, CYFIP2, PRPF19, HES2, CX3CR1, ANKS1A, BRINP2, GHRL, OSTN, P2RX4, WNT8A, AGRN, VAPA, HAP1, GNAO1, TENT2, TBX6, MMD2, PTPRG, BAIAP2, DUOXA1, NEUROD4, TRIOBP, ATP8A2, SEMA3A, GDF6, CDKL3, MAPK8, TRIM11, MTOR, BCHE, RASAL1, P3H1, MAPK3, TRIM46, RELN, SRF, NAPA, TNC, PRDM1, RAP1A, SLC11A2, LRP8, ENAH, ROR1, PREX2, CSF1, TP73, CARM1, SH3GL2, GABRB1, NCKAP1L, RAB29, EPHA3, EPHB3, RORB, CDC50A, FA2H, CDH11, ABL2, FGF10, VCAM1, HOXD10, DAG1, MET, P2RY12, BCL6, STMN1, EZR, PTPRM, DOK5, SKOR1, ALCAM, RNF157, LHX9, PRDM8, EPHA10, SOX8, LMX1B, HDAC2, FEZ1, COBL, CD38, GFI1, DLX1, GFAP, PICALM, RB1, NF2, NEFH, ISLR2, FARP2, EIF2B4, ADORA2A, SLC45A3, MMD, CTNNA2, SPART, ROGDI, NGFR, NRBP2, SEMA4B, ACTR2, PBX3, NR2E1, MEGF8, ABT1
Column: pgen.1010977.s002.xlsx-U1-Genes_from_neurogenesis_GO_biological_process
Caption: A, and B in **S1 Data**  Index of Supplementary Tables by order of appearance.(XLSX)  Click here for additional data file

Genes (1439): DRAXIN, SIX4, SEMA3C, FRS2, NKD1, STAR, KNDC1, LIN28A, CHL1, IRX3, STX3, OPCML, NPHP4, NPTN, AXL, HES3, CCDC66, ROGDI, CTNNA1, NDN, CARM1, UFL1, DCDC2, ABI1, BRINP1, GSTP1, NOTCH3, CHODL, CBX6, TRPC4, NFE2L1, SLIT3, TGFBR1, P2RY1, IFT27, CLN5, MTCH1, AKT2, WEE1, NRP2, ATL1, EML1, RAP1A, WNT5A, GATA3, ALCAM, CPNE5, DICER1, GNAT1, TRAPPC9, TBR1, PIK3CD, RUNX1, GLDN, PTPN11, KLK6, KLF15, SYNGAP1, REST, FBXW8, FZD7, RAC3, CD38, HMG20B, EIF4G1, MT3, EIF4E, FLRT1, POU3F2, DNM1L, CDK1, ISLR2, DENND5A, EIF2AK4, NCKAP1, CLRN1, WNT2, CSF1, GFI1, MAP2K1, BTBD1, ULK4, FPR2, FA2H, PRPF19, NKX6-1, PPT1, FSTL4, RANBP9, P2RX4, FLRT3, USH2A, CNP, EIF2B3, PRKD1, NEFM, HDAC5, HOOK3, GPR17, EGFR, CRTC1, YWHAG, OMG, CYB5D2, LTK, KIF5A, SKIL, NTRK3, HERC1, MUL1, RAB35, SPTA1, HIPK1, SOX6, STMND1, SGK1, WDR62, TSKU, WASF3, CTDSP1, IHH, TRPV4, ALS2, NEXN, SYT4, SEMA3G, LPAR3, SOX5, UNK, BLOC1S1, TSC1, BMERB1, P2RY12, B4GALT5, NIPBL, SHOX2, DOK4, CCKAR, ATF1, FOXA1, ADNP2, WNT8A, TCTN1, STXBP1, KIT, CX3CR1, HGF, WNT16, CCR2, PDLIM7, ARFGEF1, CDON, EEF2, C3, ENC1, IGSF10, SH3GL2, MANF, VWC2, CSF1R, WASF1, OPRM1, EFNB2, VAPA, TULP3, CIB1, GABRB3, EPHB3, ARSB, TENM2, MED1, FKBP1B, SPTBN2, ARTN, ZSWIM5, ERCC2, IL2, GFRA4, PLK5, STMN1, INPP5J, DAAM2, BDNF, BHLHE40, TLR4, DPYSL3, TGIF2, OLIG1, BSG, DNM2, CSK, MTOR, EFNA4, SSH2, DRD3, KALRN, SLC4A7, ALDH1A2, DSCAM, HOXC8, KCTD11, MAPK8IP3, HDAC1, PIK3CB, ALKBH1, GLI3, KCNA1, RNF6, GHRL, JAG1, HDAC9, HECW2, JUN, B4GALT6, PRKG1, CD9, WNT3, NAV3, SATB2, RTN4R, GPC2, E2F1, LAMA1, NEUROG1, ERBB3, HOXA2, FGFR2, ADGRG1, ARHGEF2, ITGA4, HCN1, NAV2, NUMBL, GRXCR1, TOR1A, BOK, BRAF, SCRIB, BMP4, SYT1, WNT7A, RSPO2, SECISBP2, RAPH1, F2, BNIP3, NR4A2, STK24, ZMYND8, PRKCH, LRP12, EMX1, SALL1, NR4A3, PLPPR5, PRKCZ, DTX1, EPHA5, UBA6, PHOX2B, SOX1, MYB, SOX15, SRRT, KIF3A, POU4F2, EXT1, GDNF, CBLN1, PRKCQ, PCM1, ROBO2, NDE1, SEMA6C, APOD, SEC24B, MINK1, AMIGO1, CEP120, PLXNA2, ZEB1, WNT10B, SHTN1, HSP90AB1, FARP2, LRP4, BECN1, PRDM13, POMK, ADGRF1, PSD, FN1, NRXN3, CAMK1, MAP4K4, CAMK1D, GSK3B, ID2, CALR, PENK, OBSL1, SMO, IRS2, GAK, CDH11, RELN, DLX5, LHX2, EFNA5, PAX2, ELP3, LZTS3, USP21, DRD2, LTA, CDKN2C, PTCH1, RASAL1, OMP, VASP, DRD1, PALS1, NME1, KIRREL3, GDPD5, RERE, RND1, CUX2, CSNK1D, LIG4, OGDH, ACTR2, DLX1, MEF2A, MAPK1, DLL1, SUFU, S100A8, CDK6, FOXO3, SHH, TMC1, HOXD3, GSX2, NFIB, SH3RF1, SERPINE2, CCR4, CUL7, SLIT2, MAP1S, TTL, EFHD1, ITGA1, BRINP3, FBXO45, BTG2, TCF12, SUN1, METTL14, FES, DCT, CNTNAP1, SARM1, NOTCH1, PTPRM, EPHA2, NPTXR, RB1, LHX5, FAT4, SCARB2, NCK1, CDH1, VTN, ASCL2, UBE2V2, RPS6KA5, ARHGEF10, ETV6, DLL3, BMPR1B, SOX8, NAB2, DAG1, ADCYAP1, PTK2B, SERPINF1, EDN3, RPE65, SZT2, PTPRZ1, PROM1, VWC2L, HIF1A, GAB2, SLC39A12, NAP1L1, METTL3, TBX20, MFRP, AGTPBP1, DCC, WDR1, STAP1, AP2A1, BLOC1S4, PTEN, SYT2, IFRD1, RMP64, PRMT5, KREMEN1, CELSR1, CNTF, CNTN6, PLXNA1, DDIT4, LIF, SEMA6B, PLXNB1, DHX36, NDRG4, NR2F2, CXCL12, TBX6, NECTIN1, CYFIP2, TRAPPC4, PEX13, NIN, DUOXA1, CHN1, BAX, IFT20, ARL3, DIO3, SUN2, PLXNC1, TCF3, BCL11A, S100B, ARHGAP35, DOCK7, NEURL1, STMN2, APPL2, APOE, SF3A2, NME1-NME2, NCKAP1L, CDNF, OLIG2, MEF2C, TULP1, NGEF, CPNE6, PDE6C, SPP1, LHX4, TBCD, AHI1, BACE2, TWIST1, C21orf91, BHLHE41, NR2F1, SLC4A10, FOXO6, PCP4, RTN4, SPON2, HOXD10, PDLIM5, PACSIN1, ADGRG6, TRAK1, NIF3L1, PITPNA, APOA1, BTBD2, RORB, TRIM11, S100A9, EPHA7, CPNE1, ITPKA, GFRA2, RTN4IP1, GDF5, RPGRIP1, BRSK2, DNAAF4, SNAP25, USP33, RUNX2, CFL1, DMRT3, CTHRC1, ROCK1, NLGN1, CTSZ, KDM1A, SEMA7A, MESP1, SEMA5B, PRKCA, GIGYF2, RYK, PAX6, NEUROG3, BMP2, SPTBN1, TTBK1, ADORA2A, PTPN9, TENM3, DBN1, S1PR1, STYXL1, CTNND2, CHRNB2, TEAD3, TNF, SEMA3E, PLAG1, YWHAH, CAMK2B, RHOA, DLL4, TLR2, NRN1L, GAS6, MARK1, GABRB1, ZNF536, NKX2-1, RELA, IMPACT, MYLIP, BMAL1, HSPA5, EPHA10, TIMP2, NCMAP, LEF1, GFRA1, AGT, MOV10, CDH23, NOS1, ASAP1, TNC, ERBB2, GJC2, PARD6B, BHLHE22, BRSK1, RAB13, DKK1, DAGLA, ATCAY, MMD, C9orf72, SMARCE1, DBX1, ADGRB1, TNIK, PTPRK, PTK2, WNT4, SHC3, GNGT1, IL34, SOS1, BLOC1S6, AFG3L2, CEND1, HDGFL3, NBL1, PIN1, UNC5A, LRP6, GAB1, MFSD8, SLC8A3, SAMD14, PSPN, MTR, MATN2, USH1C, BMPR1A, CDC20, CLU, CD3E, IQGAP1, STMN4, PLCG1, LRP1, DDX6, STK11, DPYSL2, EIF2B2, EPHB2, ROBO3, RP1L1, CNTN4, BTBD6, SOX9, LRRC7, BTG4, CSNK1E, GSX1, PIK3CA, NIBAN2, NCSTN, EN2, DOK6, MINAR1, ZNF609, SEMA5A, PRUNE1, EPHA1, RETREG3, GFAP, SPINK5, NYAP1, POU4F3, ANXA1, TREM2, VEGFA, EPHA8, TRIP11, KIAA0319, P3H1, DVL3, NTM, SMAD4, CRPPA, GATA2, CNTNAP2, COPS2, DGUOK, AGRN, SPTBN4, IFT140, KCNIP2, WNT7B, WDPCP, HAND2, SPAST, SYT3, PRRX1, TRPV2, NAGLU, SNW1, RAPGEF2, LAMC3, HEY2, SORL1, DSCAML1, GPRC5B, IL6, PCDH12, CDH2, NCK2, CDK5RAP2, SEMA4B, LEP, BEND6, BIN1, CPEB3, LSM1, C12orf57, BOC, MYCBP2, USH1G, KEL, ACP4, CDKL3, GNAT2, VLDLR, HIPK2, PAK4, STRADA, MKS1, MAPK3, CX3CL1, GSN, NEK3, BMP7, ZSWIM8, NPTX2, EVX1, DPYSL5, SLITRK6, ADGRB3, LHX3, HDAC10, CLMN, CTNNB1, IST1, EPHB1, BCL6, SEMA4D, EPB41L3, ALKAL1, MYCL, FKBP4, SSH3, MMD2, ADGRL3, NCKIPSD, SHANK1, EIF2B1, NPTX1, AVIL, PEX7, ERCC3, POSTN, MAPK7, PER2, COBL, EVL, BCHE, KATNB1, NGRN, MAPK9, BAG5, NFATC4, FZD5, CRMP1, LRRC4C, MDGA2, FEZ1, IDH2, CELSR3, NTRK2, NAB1, OLFM3, PTF1A, VXN, NEO1, GAP43, LGALS1, FEZ2, FYN, GNAO1, PTK7, TRPM1, NUMB, SFRP2, CRX, BLOC1S5, SCN1B, LMX1B, GPR183, RAB21, EPHB4, RAPGEF1, IL33, TERT, NF1, BARHL2, ATXN10, CAMSAP2, JAK2, KIDINS220, ROBO1, PPP1CC, DHFR, PDZD7, LZTS1, RIMS1, DTNBP1, TENT2, TDP2, CAMSAP1, EPHB6, HTRA2, RRN3, ABT1, CTNNA2, KCNJ10, SRRM4, RGS14, PROX1, NTN1, MOB2, GRN, ADCY6, NYAP2, SEMA3D, MMP14, HOXB3, VAX1, PTK6, HEYL, FGF10, SRC, BLOC1S2, NRG3, WASHC5, NEFH, MACF1, ISL1, THRB, ID3, RNF10, CNR1, LHX6, SIAH1, GOLGA4, FZD1, EMX2, IFT172, RUNX3, PPP2R5B, WNT8B, SDK2, DPYSL4, ELL3, GABRA5, FRY, IER2, CREB1, BCL11B, RIMS2, ARC, DBNL, FBXO31, DAPK3, EZR, PCSK9, GRB10, STRN, RAP1GAP, ANK3, FGF5, BBS4, ZSWIM4, ESRP1, GRB7, RBPJ, SEMA3F, DCLK2, PRDM12, SIX1, MMP24, SNX3, ROBO4, MME, RORA, LHX9, TWF1, PPP3CB, RGMA, TRIOBP, EFNB3, DAGLB, CACNG7, DVL2, PAQR3, SEMA4A, RDH13, SLC11A2, PLXND1, VIM, PRTG, NTRK1, ALK, STAT3, NRG1, DDX56, RNF112, PREX1, CDC50A, NTF3, HSP90AA1, RAC1, C1QL1, SLC6A4, ZNF804A, SPTAN1, CHRNA3, PRDM16, CNGB1, NRP1, ACAP3, PPP1R9B, NDRG1, LAMA2, SH3TC2, PBX3, SETX, RARB, TRIM46, RITA1, VANGL2, HDAC11, PRKCI, WDR36, TIAM1, RAP2A, FOLR1, NHERF1, INHBA, HMGB1, EGR2, LLPH, CAMSAP3, SLITRK3, RND2, NEUROG2, SLITRK1, NCAM2, GPC1, FSCN2, NTNG2, CEP290, LEMD2, MAPK8IP2, WNT10A, MET, BARHL1, FZD10, HOXC10, PRMT1, RAB8A, NEUROD1, TP73, MAPK6, SEMA6A, NRROS, PMP22, KIF13B, TBC1D23, REG1A, BRINP2, PBX1, COL25A1, TENM4, SSH1, SS18L1, AZU1, RTN4RL2, SH3GL3, DUSP10, HEXB, LPAR1, NR2E1, PTPRF, WNT5B, SMURF1, ASPA, HDAC2, WHRN, UHMK1, MCOLN3, ITM2C, ENAH, TAL1, SEMA6D, LDB1, LGI1, CTF1, GLI2, MAG, TWF2, PTPRA, EIF2B4, CTTN, HES7, SNPH, BMPR2, DOK2, POMGNT2, CHD5, ARHGAP33, TMEM106B, CDK5R2, PTN, SIX3, FBXO7, ZNF521, ETV5, YWHAE, ANKRD1, GFRA3, LINGO1, TRIM67, MYPN, CIT, ARF1, CNTN1, BMP6, TOP2B, WNT2B, FOXN4, RACGAP1, RAB17, SLIT1, NRL, CDK5R1, DAB2IP, CASP3, EPHA4, MTMR2, DAB1, LRTOMT, MYH10, GCM1, EZH2, CDK5RAP3, LMO4, SMARCD3, CHAC1, DLG5, SPAG9, C5AR1, PLK2, GBX1, VSX1, TRIM32, RAC2, ASCL1, CLCF1, HMG20A, SYT17, NEGR1, XRN2, OTX2, PTPRS, IL1B, ULK1, ROR1, IGSF9, MICALL1, INPP5F, SPOCK1, SCRT2, ITSN2, ZHX2, TCF4, DYNLT1, PPARG, CRKL, MXRA8, CRK, SKI, WNK1, TOPORS, NAPA, B4GAT1, EDNRB, GNRH1, ASTN1, NCDN, EPHA6, MICALL2, COL3A1, LLGL1, LRRK2, GPRIN1, KLF4, RAP1GAP2, SCARF1, GBA2, NANOS1, CUX1, VEGFC, UNC13A, PAK2, ZNF365, SHANK2, GRIN2A, ZFHX3, EPHA3, ABL1, NTN4, NGFR, PHGDH, FGF20, RAB11A, ZSWIM6, ADARB1, PAK1, SERPINI1, ETV1, RAB29, PTPRD, WNT11, VSTM2L, ANKS1A, FRYL, TLX2, MAP3K13, BMP5, ABL2, PICK1, LHX8, NRXN1, ABI2, EIF2B5, TUBB2B, DLG4, NFE2L2, RHEB, DNMT3A, PLAA, FGFR1, DNM3, TSPO, MDM2, WASL, SPINT1, NDNF, ITGA3, METRN, CBFA2T2, MBOAT7, YAP1, ITGB1, ONECUT2, PRDM1, CAMK2A, SDK1, ID1, NGF, GABRB2, PITX2, HEY1, LMX1A, PIK3R1, WNT3A, SS18L2, HES1, SALL3, EMB, EFNA1, ARHGAP44, WNT6, PLXNA4, XRCC2, PITX3, MYOC, PRDM8, RASGRF1, FBXO38, PRDM6, KIF20B, PALLD, FABP7, ARHGDIA, MYRF, PLPPR4, SPG11, NFASC, SFRP1, BCL2, HHIP, BAIAP2, TRAK2, FLRT2, CAPRIN2, ADGRV1, PPP1R9A, CDK5, NREP, SOCS2, TSPAN2, MAN2A1, HECW1, GRID2, VAX2, CSPG4, LDLR, MNX1, ID4, EP300, RP1, OLFM1, GPM6A, ADCY1, HAP1, VCL, ADNP, CCK, KANK1, BTBD3, UBE4B, SLC44A4, GPR157, MYEF2, B3GNT2, CABP4, CDHR1, STMN3, GDF6, UST, MYT1L, ARF4, SRF, ARK2C, NRBP2, ECT2, KLK8, UNC5D, DISP3, WDR5, MEIS1, ZFYVE27, MOSMO, CNTN2, NEDD4, KDM4A, GSDME, SLC45A3, ZEB2, EEF2K, OPA1, IL6ST, SOX11, TGFB2, PARD3, NAV1, WNT9A, TAOK2, EIF4ENIF1, ADAM22, NTF4, CDK5RAP1, SCLT1, RET, CSMD3, ALKAL2, NTN5, NF2, TRPC6, KLHL1, HOXD9, STRC, DIXDC1, CDH4, PLXNB2, ULK2, APP, XRCC5, RBFOX2, LRIG2, MAP4, TNFRSF21, PRKN, MAP6, PARP6, FEV, KIF5C, SEMA4G, UNC5C, HS6ST1, NRTN, AKT1, CCL2, EPO, ABITRAM, MAP1B, AUTS2, SIRT2, AURKA, SNAPIN, UGT8, DOK1, TMEM108, EFNA2, NCAM1, NEUROD4, EHD1, UNCX, MEGF8, DCLK1, LRP2, MAP1A, PREX2, FZD3, LIMK1, RUFY3, OR10A4, ABCC8, GRB2, NEDD4L, HELT, SLC12A5, MDGA1, ISL2, OTP, PTPRG, KRAS, DRGX, MYOT, SDCCAG8, THY1, STX1B, JAG2, ZNF335, CDC42, RIT2, RAB10, BLOC1S3, CERS2, UCHL1, DNMT3B, ATP2B2, PSEN1, PAX7, CRABP2, ACSL6, SPART, HOXD1, PICALM, LYPLA2, SEZ6, DISC1, SRSF1, ADAM10, XBP1, PPP3CA, SEMA3A, FAIM2, EFNA3, SPTBN5, NPY, KDM4C, NDEL1, MAGI2, S1PR5, GAS7, STK25, FOXB1, DCHS1, WNT9B, RARA, OSTN, ATF5, ANKRD27, CFAP418, APBB2, GORASP1, FEZF1, TGFB1, DOCK10, STRADB, DNER, GDF7, FZD8, PCARE, NCOA1, LST1, PTPRO, RAB3A, ILK, TUBB3, SLC1A3, NUP133, UNC5B, TNR, MIB1, EYA1, LAMB1, SDC2, IFT88, TNN, SPEN, RNF157, FZD4, GRIP1, SOD1, SYNE2, KLF7, SHANK3, NRCAM, APBB1, SLITRK5, CELSR2, NTNG1, DOK5, PHOX2A, CFLAR, UQCRQ, CPNE9, SDC4, LAMB2, ROR2, MTPN, FARP1, B2M, VCAM1, RTN4RL1, GPER1, ATP8A2, JAM3, GPR37L1, NCS1, LRP8, TH, ZPR1, LYN, CHD7, SKOR1, MYO7A, CAPRIN1, FIG4, CRTAC1, CCDC88A, GRIN3A, GDF11, ERBB4, SPTB, RPL24, CREB3L2, SKOR2, NR2F6, SEMA4F, SHC1, MARK2, LGI4, SIPA1L1, C1QA, CRB1, APCDD1, DGKG, HES2, POU4F1, ASPM, PAFAH1B1, PIGT, MAPK8, CHRNA7, BICDL1, MAP2
Column: pgen.1010977.s002.xlsx-U1-Unnamed_2
Caption: A, and B in **S1 Data**  Index of Supplementary Tables by order of appearance.(XLSX)  Click here for additional data file

Paper: PMC10602383 (part 2 of 3)
